Paper: PMC1697823
Source: Rummagene, which extracts columns of genes from supplementary tables. Genes are given as human symbols even where the study used another organism, and not in the table's order.

Column: 1476-4598-5-67.nxml--Unnamed_1
Caption: It has been demonstrated that tumors contain CD**1**  Different gene mRNA expression on CD133+ cells compared to those on autologous CD133- cells *Gene nameCD90CD44CXCR4NestinMSIMELKGLI-1PTCHMGMTBCRP1SIRT1FLIPBCL-2BCL-XLcIAP1cIAP2XIAPNAIPSurvivinBAX
Genes (11): MGMT, BIRC2, XIAP, MELK, SIRT1, CXCR4, PTCH1, THY1, NAIP, CD44, BAX
